Paper: PMC7145954
Source: Rummagene, which extracts columns of genes from supplementary tables. Genes are given as human symbols even where the study used another organism, and not in the table's order.

Column: fcell-08-00207.nxml--Antibody
Caption: Buffer Set (eBioscience). Detailed information on antibodies used in this study is provided in **Table 2**  Antibodies used for flow cytometryCD1cCD86IL-17RBST2TSLPROX40LPDL1ICOSLMHC-IICD3CD4IL-4IL-5IL-13IFN-γIL-17A
Genes (10): CD274, CD4, CD86, CRLF2, ICOSLG, IL13, IL17A, IL17RB, IL4, IL5
